Paper: PMC10174257
Gene lists read by software from the paper's tables and supplementary files (Rummagene). Names were converted to human gene symbols, whatever the organism studied; row order is not kept.

Column: fvets-10-1175346.nxml--HUB
Caption: of the tenogenic signaling of the different organisms confirmed a high degree of conservation (**Table 5**)  Representation of the hubs of the Enriched TendonNETs organized into the multi-layered tenogenic signaling and classified for organism modelPATHsUpstream moleculesTGF pathTGFB2TGFB3SMAD2SMAD3SMAD4SMAD7TGFBR1TGFBR2TGFBR3BMP4BMP7CHRDTWSG1WNT pathMitogenic pathMAPK3MAPK8FGF2Metabolic pathTFTendon/skeletal muscle TFsRUNX2MKXSIX2Neuronal related TFsUbiquitousFOSEP300Downstream effectorsECM maturationECM depositionCOL1A2COL3A1ACANECM assemblyFHL2
Genes (7): PTPN11 NGF COL1A1 SMO SCX BGN TGFB2

Column: Data_Sheet_4.xls-h_MCL_clustering-Unnamed_4
Caption: selected by applying the False Discovery Rate (FDR) value of <0.05 (Table 2 and **Supplementary File 4**)  Click here for additional data file
Genes (8): BMP7 TGFB3 MKX FGF8 TNMD FMOD SCX COL14A1

Column: Data_Sheet_4.xls-e_MCL_clustering-Unnamed_4
Caption: selected by applying the False Discovery Rate (FDR) value of <0.05 (Table 2 and **Supplementary File 4**)  Click here for additional data file
Genes (22): TGFB3 DCN COL1A1 TWIST2 MSN LUM MMP1 SOX9 COL4A1 FN1 CDK1 SCX BGN ACTA1 THBS2 TNFSF11 MMP3 CCN1 MMP13 VIM MMP11 COMP

Column: Data_Sheet_4.xls-g_MCL_clustering-Unnamed_4
Caption: selected by applying the False Discovery Rate (FDR) value of <0.05 (Table 2 and **Supplementary File 4**)  Click here for additional data file
Genes (31): TLL1 MMP16 WNT3 BMP7 GJA1 ACAN SIX2 FST TGFB2 COL1A1 TNMD COL2A1 FSTL5 WNT3A SOX9 GDF5 TWSG1 BMP5 NOG NBL1 RECK SFRP2 TIMP2 BMP2 TNC BMPER INHBA WNT6 BMP4 EPHA4 SOSTDC1

Column: Data_Sheet_12.xls-homo_sapiens-Unnamed_8; Data_Sheet_12.xls-homo_sapiens-Unnamed_14
Caption: analyses of the Enriched TendonNETs were performed to rank the hubs (Figure 9 and **Supplementary File 12**)  Click here for additional data file
Genes (27): FGF8 TGFB3 TGFB1 NOG BMPR2 KLB COL2A1 SMAD2 TGFBR2 FGF23 TGFBR1 ACVR1 COL1A2 ENG PLCG1 BMP6 SMAD3 SMAD7 TNMD ACVR2A BMP7 BMP4 FGFR1 BMPR1B FGF2 BMPR1A COL1A1

Column: Data_Sheet_12.xls-Bos_taurus-Unnamed_8; Data_Sheet_12.xls-Bos_taurus-Unnamed_14
Caption: analyses of the Enriched TendonNETs were performed to rank the hubs (Figure 9 and **Supplementary File 12**)  Click here for additional data file
Genes (23): TGFBR3 SDC4 ITGAV TGFB1 BGN ITGB8 ITGA5 SMAD7 FN1 HSPG2 SMAD4 TGFB3 TLR2 SMAD2 FOXH1 ITGB6 TGFBR1 TGFBR2 ITGB3 DCN ACAN ITGB1 ZFYVE9
